Paper: PMC6612080
Source: Rummagene, which extracts columns of genes from supplementary tables. Genes are given as human symbols even where the study used another organism, and not in the table's order.

Column: 13058_2019_1154_MOESM2_ESM.docx-0-aaw
Caption: were found: H1047R (n = 8, with one patient with an additional E365K mutation), E54**2**  Table S1. Sequencing data from a 202 gene platform (T200) for two best responders in the study cohort. (DOCX 18 kb)
Genes (17): TUSC3 ETV1 PDZK1 PTEN PIK3CA FBXO25 CCND1 NBPF10 MEN1 EP300 GATA3 FANCA TP53 RARA C19orf12 KRAS SMARCA4
